Source: Rummagene, which extracts columns of genes from supplementary tables. Genes are given as human symbols even where the study used another organism, and not in the table's order.

Genes (24): FLT4, IL2RB, KLRF2, PDE4DIP, CFAP91, RFLNB, MATN2, SYCP2, CDC42SE2, FAM13A, TMEM40, HSD17B1, OR5P2, ANGPT4, CTSC, ID3, SFRP1, MAMDC2, DLX5, FNIP2, NPPB, MRAS, DNMT3L, SNAI1
Column: main.nxml-Table_1-Gene_symbol_1

Genes (22): LNX1, H2BC13, OGFRL1, CSRP1, PRRG1, ANKRD6, C1orf21, UCP2, MYBL2, H1-5, SSRP1, PTGES2, MRGPRD, LHFPL6, STS, FSCN1, P4HA1, WARS1, H3C10, RRM2B, EPHX1, DDIT4
Column: main.nxml-Table_1-Gene_symbol_2

Paper: PMC10910284
